Source: Rummagene, which extracts columns of genes from supplementary tables. Genes are given as human symbols even where the study used another organism, and not in the table's order.

Genes (9): CROT GAPDH LATS2 PCDH19 PRDM11 STK38L YOD1 ZC3H6 ZNF845
Column: main.nxml-Table_1-Gene_name

Genes (96): ADGRG2 AKAP11 AKR1D1 ALCAM ARID4B ATP1B1 ATP6V0A2 CDCA7 CDK8 CREBRF CROT CYP20A1 ELL2 FAM13A FASLG FGF18 FNDC3A FOXO3 FYTTD1 FZD6 GATAD2B GDF11 GLIS3 GPI GPM6A GRIA2 HAUS5 HECTD2 IKZF2 IL12A KAT2B KPNA3 KRIT1 LAMA3 LAMP1 LATS2 MAP2K4 MAP3K1 MDM4 NAP1L5 NR2C2 OR10W1 OXR1 PARD3B PBRM1 PCDH19 PELI1 PHYHIPL PLAG1 PLAGL2 PLEKHA1 PPP1R3B PPP6C PRDM11 RAB22A RAB6D RALGPS2 RBPJ RLIM RPL15 RRAGB RSAD2 RTCA S1PR2 SCAI SCML2 SERINC5 SKP2 SLC24A4 SPAG9 SPRY1 STK38L SUSD5 TGFBI TMEM170B TMEM33 TOGARAM1 TSC22D2 TXNIP UBE4B UNC80 UQCC3 VCL YOD1 ZBTB11 ZBTB3 ZC3H6 ZIC5 ZNF326 ZNF367 ZNF785 ZNF800 ZNF816-ZNF321P ZNF827 ZNF845 ZNF850
Column: mmc1.docx-0-Gene_Symbol

Paper: PMC12136895
